Source: Rummagene, which extracts columns of genes from supplementary tables. Genes are given as human symbols even where the study used another organism, and not in the table's order.

Genes (294): NQO1 CRYBA2 NPFFR2 USP3 MEX3D GBF1 ABCC9 IVNS1ABP GPAT4 GHR SLC35D2 EFEMP1 MRPS35 CETN3 UMPS FGF6 LDLR CCDC57 KLK13 MYOCD TTC28 VPS28 ZNF679 DYRK4 HEG1 KASH5 CTSD LALBA FOXH1 HMGCS1 GBA1 NADSYN1 PITPNB SHANK2 MRGPRG MRPL48 CCDC88C TMEM266 PTCH1 TULP2 SWT1 TSLIG3B TIGAR HSD17B12 PABPC1 ZNF677 DSCAML1 MRTFA FBLN5 USP37 TARS2 OSR1 LMNTD2 TICAM1 KLHL8 RECQL4 TTLL4 BICD2 TRIM46 MBD3 VEPH1 ZFAT STK36 MED1 PNMT ANKS1A UBE2V2 RHBDF1 RAB11FIP2 ITGB5 CLN3 IGF2 NDUFA9 TMEM219 GPT STAB2 TCF3 EPS8L2 MAPK10 ZBTB35 ODAM IARS1 MAT1A PPP1R16A CDC14B NXF1 TBX6 CXCR2 ACSBG2 CPSF1 AFF1 C6 DAPK2 SLC37A1 SAFB2 RNF217 HSF1 ASPHD1 TTC9C SNAP25 ADAM12 CSN3 RAB11FIP3 HCFC2 FDPS KHDC4 PPFIA3 NAP1L4 MGST1 KCNQ1 ZNF367 DOC2A RCE1 ARPC2 MTMR3 PAEP DCST2 TMPRSS13 C1QTNF7 FAIM2 ADGRV1 LUC7L VWA2 AKAP3 ZNF16 HMCN1 FBXL22 FANCC PELI3 SLC50A1 FANK1 TNNI2 SIGIRR CENPP SCAPER ABCG2 EHHADH FSTL1 DHCR7 TONSL RNF19A THBS3 ADAM15 ESR1 FBP2 ARRDC4 SYT8 HERC1 GPI PPP4R3A KLK14 IPCEF1 DNM3 MRPL23 MAPK3 PCSK7 SPRED1 COLEC12 SLC12A8 DHDH SULT1E1 GYS1 NCF4 ZBTB7B SYNE1 KLHL42 ZNF613 NFYB PLEKHA6 KCTD13 CSF2RB PPP4C FDCSP GLT6D1 MBD3L3 ERBB2 NNT CTU1 GON4L TDRD1 BUD13 DGAT1 FCGRT FASN CEP164 ARHGEF17 MPG EFNA4 GPR156 COA4 WTIP EXOC6B MN1 SLC24A2 NIM1K PTPN13 GLB1L ETFA CHEK2 CSN1S1 DAPK1 CYP27A1 CYP26B1 SCD PAAF1 SEZ6L2 BAX TMTC2 SUCO TSPAN4 INO80E SAFB SIK3 YPEL3 IHH PPP1R15A RAB6A ACTN3 KALRN DNAJB13 MROH9 NUPR1 KIFC2 FBXO43 ADAMTSL4 LSP1 VPS13B EFNA1 WNK2 MYH10 ARHGAP39 CHST8 PC CCL28 APCDD1L ZNF484 GARRE1 RPL13A SLC52A2 PGAP3 ZBTB3 ANKFN1 SFTPD NF2 HABP2 SGF29 TAOK2 TAF6L PUM2 GC COMMD5 TMEM223 DCST1 POLD1 CCND2 RPRD2 CTSS NCKAP5L MGMT CFD UROS CSN2 FTL GALNT8 ZNF331 CORO1A RNF214 CD276 TCP11 H3-5 HABP4 DHX32 PPP1R1B SLC4A4 PRKDC WWP2 SPAG1 MPP7 TCAP GARIN5A FLAD1 STARD3 MRGPRF FGF23 ARID5B ASH1L ARRDC3 ZFTRAF1 TBC1D22A FAM234A CHST11 NFAT5 ABO DPM3
Column: 42003_2019_454_MOESM4_ESM.xlsx-Data12-Gene
Caption: We used a mixed-model approach implemented in the software MMAP**1**  Supplementary Data 1-17

Genes (300): BAX RPRD2 KLHL8 CSN3 FANK1 MRPL23 GON4L BICD2 TTC28 MGST1 KASH5 MRPL48 DHX32 PTCH1 PCSK7 GPT USP37 DCST1 SCD MAPK3 COLEC12 SLC37A1 EPS8L2 GDF7 FBLN5 FLAD1 SLC24A2 GC CTSD TTC9C GARIN5A PAAF1 IPCEF1 LDLR WWP2 APOB KIFC2 CPSF1 ESR1 PUM2 TARS2 VPS28 KHDC4 LRG1 RNF214 DHCR7 H3-5 PELI3 NCF4 TMEM266 IL10RA GBF1 SPAG1 LMNTD2 CHST11 ARHGAP39 ABLIM1 ARID5B LSP1 ARRDC4 CD276 ACTN3 CRYBA2 CYP27A1 HABP4 KCNQ1 NQO1 SLC33A2 FCGRT KLK13 CSN1S1 RECQL4 GLB1L ADAM12 GBA1 WTIP FANCC PPP4R3A FBXL22 ABCG2 SWT1 PAEP ZMAT5 MROH1 GPI LUC7L THBS3 VEPH1 HERC1 EHHADH PTPN13 DPM3 FTL TMEM219 TCAP DAPK2 STARD3 AFF1 STK36 CYP26B1 MRTFA HSD17B12 ZBTB35 PTPRS ZNF679 SAFB2 ADAMTSL4 NF2 FGF23 ABO CCDC88C TBX6 FDPS SIK3 ITGB5 GYS1 MED1 TRIM46 HCFC2 PPP1R1B YPEL3 MRGPRG UROS COMMD5 KALRN TBC1D22A FOXH1 FEM1A FGF6 DCST2 COA4 ASPHD1 GLT6D1 HMGCS1 RFX2 MROH9 ANKRD27 RAB11FIP3 HSF1 MYH10 NUPR1 SNAP25 EXOC6B CCND2 EFNA4 SPRED1 CCL28 EFEMP1 APOA1 NIM1K OSR1 CSF2RB NFAT5 FASN NDUFA9 TAOK2 TNNI2 RAB11FIP2 MPG CXCR2 PNMT NCKAP5L ANKFN1 RNF19A WNK2 NFYB TAF6L AKAP3 ZNF677 SUCO SLC39A4 CCDC57 FXYD6 BUD13 GALNT8 LDAH KLHL42 TDRD12 TICAM1 TMTC2 SFTPD ETFA SLC52A2 CCDC186 PPP4C CFD MYOCD FSD1 NNT TMPRSS13 PGAP3 RPL13A GPAT4 RNF217 PC MAPK10 TTLL4 IHH IPPK UMPS HEG1 CENPP CEP164 DNM3 NAP1L4 GPBAR1 UHRF1 INO80E SIGIRR TSLIG3B ABCC9 NXF1 RHBDF1 CLN3 PPFIA3 NHEJ1 ODAM DNAJB13 DOC2A PLEKHA6 MEX3D CORO1A C6 PPP1R16A ZNF484 TDRD1 CHEK2 FDCSP DYRK4 TCF3 SLC50A1 APCDD1L SGF29 CHAF1A TONSL DGAT1 NADSYN1 SLC35D2 KLK14 MPP7 DSCAML1 ZBTB7B PPP1R15A ASH1L MBD3 FBP2 MN1 POLD1 IGF2 SYT8 TULP2 USP3 HMCN1 HDGFL2 CTSS STAB2 CHST8 UBE2V2 EFNA1 DAPK1 MTMR3 ARPC2 TCP11 SLC12A8 LALBA RAB6A FSTL1 ZNF613 SAFB IVNS1ABP NPFFR2 VPS13B SHANK2 MGMT ADAM15 GHR ERBB2 FBXO43 SCAPER PRKDC TIGAR TSPAN4 CSN2 ARRDC3 CETN3 PITPNB SH3GL1 VWA2 PDCD2L CTU1 GARRE1 ADGRV1 RCE1 SEZ6L2 ZNF331 IARS1 DHDH ZNF367 ZFTRAF1 ZNF16
Column: 42003_2019_454_MOESM4_ESM.xlsx-Data13-Gene
Caption: We used a mixed-model approach implemented in the software MMAP**1**  Supplementary Data 1-17

Paper: PMC6582147
